Paper: PMC12422143
Source: Rummagene, which extracts columns of genes from supplementary tables. Genes are given as human symbols even where the study used another organism, and not in the table's order.

Column: JCTH-13-542-s002.docx-0-Supplementary_Table_2_Sequence_for_shRNA
Genes (11): ACTA2, ADGRE1, BCKDHA, BCKDHB, IL6, SLC38A2, SLC3A2, SLC6A14, SLC6A15, SLC7A5, SLC7A8
